Gene lists read by software from the paper's tables and supplementary files (Rummagene). Names were converted to human gene symbols, whatever the organism studied; row order is not kept.

Genes (12): DHFR FOLR1 MTHFR CBS MTRR TYMS BHMT MTR SHMT1 MTHFD1 TCN2 CTH
Column: pone.0196233.s001.xlsx-Table_A-Table_A_List_of_genotyped_SNPs
Caption: **S1 File**  Supplementary tables A-I.(XLSX)  Click here for additional data file

Genes (13): MTRR DHFR CTH MTHFR CBS TYMS SLC19A1 TCN2 MTR BHMT FOLR1 MTHFD1 SHMT1
Column: pone.0196233.s001.xlsx-Table_D-Table_D_Odds_ratios_for_CRC_risk_by_KRAS_and_BRAF_mutation_status_for_all_one-carbon_metabolism_biomarkers_and_SNPs; pone.0196233.s001.xlsx-Table_F-Table_F_Odds_ratios_for_CRC_risk_by_tumor_data_availability_for_all_one-carbon_metabolism_biomarkers_and_SNPs; pone.0196233.s001.xlsx-Table_H-Table_H_Odds_ratios_for_CRC_risk_by_CIMP_status_for_all_one-carbon_metabolism_biomarkers_and_SNPs; pone.0196233.s001.xlsx-Table_I-Table_I_Odds_ratios_for_CRC_risk_by_MSI_status_for_all_one-carbon_metabolism_biomarkers_and_SNPs
Caption: **S1 File**  Supplementary tables A-I.(XLSX)  Click here for additional data file

Paper: PMC5919009
